Paper: PMC11968104
Source: Rummagene, which extracts columns of genes from supplementary tables. Genes are given as human symbols even where the study used another organism, and not in the table's order.

Column: elife-98348-supp7.xlsx-Summary-human_NBM
Genes (1979): PKD2L2 RGS7BP EPHA4 MAGED1 CYB561 AKAP9 NDUFAF5 ARMH4 FGF13 NTRK3 PAQR3 GSG1L GLB1L3 PRKACB RADX KALRN ADAM23 SPMIP2 VAT1L FGD6 HTR4 GNG2 ADAM10 ELMO1 ATF7IP PRKD3 HHAT EYA4 TNFSF13B BASP1 OTUD3 EHMT1 HAP1 IRAG2 FAM168B RPS4Y1 KANSL1L ENTPD3 SMG1 RAPH1 TMEM179 DLC1 FLNB KLHL2 ATP1B1 DYSF GPR137B ANKMY2 TMX4 RAB11FIP2 USP25 RAPGEF1 WWC2 SH3BGRL2 FOXK1 HOOK2 B3GNT5 AMPH GABRB1 MGLL SRPK1 ALG13 SYT1 RBM33 SYT4 NIPA1 CCDC39 MTERF1 USP54 GRID1 CPNE2 ANKRD55 PAK3 KCNQ3 H3-3B STAT4 SNTB2 TBC1D32 DMTF1 FMN1 PLEKHA5 SMAD1 PNMA5 MTPN NLGN4Y CACNA1A PNMA8C SOS2 SNX27 ANKRD29 ECPAS GABBR2 SETD3 ACSL3 GNAI2 ERC1 SLC44A1 CYLD WIPF3 NICOL1 SLC16A10 RTN4RL1 PTPN7 PEX1 GPR155 RNF19A ITGA8 PRSS23 EIF2AK3 UVRAG SENP2 TCP11L1 FAXC LHFPL6 DENND11 TMEM178A PCNT GABRA4 REV3L AFF3 SLC45A4 GPR63 YPEL5 PAK5 PSME4 AGL LRRC39 ARHGEF2 ARMC9 CAMK4 IL1RAPL2 CDK12 PJA2 HS6ST3 NNT MT-ND6 PELI2 COXFA4 CALU CYFIP2 FAM3C ZHX2 HTRA1 PHACTR1 SLC14A2 STIM1 PRKAR2A CDK8 PTPN3 STRN EFHC1 MFSD11 PI4KA SIK3 PRICKLE1 KHDRBS3 FRAS1 RBPMS EXTL2 DCAF6 ZNF638 SORCS2 GOLGA8A STT3B SAMD5 USP45 PGBD5 RBP4 MT-ND5 PPA1 NLK IRAK1BP1 GSTT1 MEST SLC22A17 UTP23 WDFY3 STIM2 ZNF451 ZMAT4 SPDYE16 MYO19 PENK SMPD3 ST7L CCDC7 SLC38A1 ZNF235 ADGRB1 AGBL1 STARD9 ZNF407 TIMM44 FAN1 TENT5A KATNAL1 DNAI3 LRBA ESRRG ENTREP2 G2E3 MMP16 COBL RERG IQSEC1 GREM2 EPHB6 FCHO2 LMO7 GDAP1 MAP1A RPS2 GFM2 MICAL2 RAPGEF4 RHOBTB2 TPM3 INKA2 EEF1A2 SNN KCNAB2 NECAB2 CHL1 COA6 CALY NCAN AKT3 SPATA6L CBLN2 PIK3C2A NCOA3 PDE1B LCORL GIT2 MAPK4 B4GAT1 CADPS GRIA4 PGRMC1 GRM1 GSR PRXL2A LSAMP NMNAT2 CCDC82 FAM135B MCMDC2 E2F3 USP2 GRM3 PIP4K2A OBSL1 ZFR CKMT2 MAPK10 LMO3 NGB ROBO1 SATB2 TTN LIPI UTY PTPN2 ABI2 ME3 RPS6KA3 BNIP3L MAPK6 PYGL DYNC2I1 NEFL ELL2 NFIB FOXP1 PTPRG SLC25A16 LRRC8B ZNF519 STXBP5L ZBTB11 ZBTB18 ZNF91 AP1G2 IL17RA ST3GAL6 PTPN13 LIN28B CEMIP2 DUOX1 TMEM132D COLGALT2 ADCY2 GOLM1 PIGC P2RY14 FRY ATL2 QPCT TRPM3 PLXNA4 FAM133B RETREG1 INPP5A EML4 ULK2 STK33 AACS RHBDL2 MAP4K5 ARHGAP26 ATP8A2 RTN3 DGKH ANKS1A PREP MPRIP RPA3 TMEM108 NLRP1 FASTKD1 RAB11FIP3 FILIP1L CMC2 PDZD2 RPP38 CDYL2 NUP88 MYLK OTUD4 GRM5 PARD3 TRPC6 RPE GALNT18 LRRC37B CERS6 EPHA5 TTC21B ROBO2 SCN3B SNU13 HTR1E RTN1 ERI1 FNDC3A TTLL5 ARNT2 EEPD1 LRCH1 STARD4 CHID1 TBC1D1 ITM2C ORC4 FBXW7 RPS5 SFXN5 CDH7 DCAF10 PTN GRIK2 RCAN1 EIF4A2 NDUFV3 EPB41L4A TBL1XR1 RPS3A ABCB1 RALGAPA2 PDE2A AFF1 MBP NUAK1 POLR3B NPAS2 SLIT1 TNR SLC25A40 TERF2IP GTF3C1 SKIC3 RPL28 CRY2 KIAA1958 RAP1A SCARA3 PALM2AKAP2 SYT2 SPECC1 RTL9 ZNF213 PPFIA1 ARHGEF4 BCR JOSD1 TBCD TRMT9B SLMAP FSTL4 PTCHD4 TMEFF2 LRRIQ1 LAMB1 FOCAD LY6H STAU2 CLVS1 TRIP11 MSRB3 DGKE PREX2 HLF TRAPPC8 USP48 MAP3K7 KCNV1 ENAH ADARB1 ANKH KBTBD12 CUL9 CAMKK1 ZNF420 NAP1L1 CNTN5 ZC2HC1A FAT4 MIA2 AFDN PCSK6 RASD2 INSYN2A PLA2G4C SEMA6D EPHX4 PDE4DIP VMP1 UBE3A OGA DPYSL2 CIT DLGAP1 CRADD ETFRF1 PLCH1 ZNF682 COL10A1 SELENOM FMR1 WDR37 MT-ND2 THSD4 AMY2B ZNF782 TPPP KIF5C ARFGEF3 ERGIC1 SOS1 FBXO34 IQGAP1 RPL35 ADGRL2 B3GNT2 ABHD12B SASH1 GALNT8 PLD3 FRMPD4 NDUFA11 GLCCI1 OXNAD1 NRXN3 DNAH14 PARP11 ARID5B ZNF248 HRH2 EML6 NMT2 LRRK2 TNRC6C MARK4 MPPE1 PPM1H MPP7 SRGAP1 RB1CC1 KATNAL2 ABCB9 ARL15 ABCC5 ALDH1A2 PLCB1 CCDC3 TMED8 DNAH6 TOMM70 EPB41L1 YEATS2 ZBTB1 CYP46A1 ZNF529 NARF HMGB1 RBMS1 VWA5A ZNF680 PIK3C3 STARD3 FZD3 ANKRD17 C11orf87 ACAP2 TTC6 DSCAM RAB3GAP2 MYSM1 PDZRN3 CAV3 ZBTB20 MXI1 ANKRD7 PDE5A YPEL1 LONRF1 TMOD3 SLC35F1 RPL8 L2HGDH MME ZNF780B KCTD8 MINDY2 VPS13A HNRNPLL KANSL1 UBR3 DNAJC1 PHACTR3 RAVER2 CDC42BPA DCC SLC26A11 STMN1 RNF144A FAM219A PPP2R2B RNF111 ARPP21 SHOC2 CLIP1 ZNF189 TCHP PHTF1 SHTN1 TBL1Y PDE7A IL7 TXN AUTS2 TUBB4B JDP2 TP53TG5 NMT1 BRINP3 CDH22 MTCH2 PTGER3 SLC22A24 RPL29 PSMA1 CCNY MTUS2 CDHR3 MTFR1 SRRM4 HIPK4 ZNF236 PRMT3 GOLGA3 ELMOD1 CNGB1 AHI1 CTTNBP2 WSCD2 NNAT TESPA1 GABPA RABEP1 IQSEC3 ADARB2 MATR3 MED12L ZDHHC11 CSMD2 TENM2 FAM227B MOB1B MDGA2 KITLG NIN HERC2 LUZP1 ECEL1 SCN1A GABRA5 PPM1L PHF20L1 NALCN MBNL1 HOMER1 MAP3K2 OSBPL3 RPH3A RPS18 TRAF3IP2 ADAM22 GABRD ATP2B2 TRHDE KIAA1217 STK32A TANC1 PRMT2 WLS CDH8 SPEF2 FAM13A STRBP MAP3K13 SEMA3D CA10 FABP5 ST6GALNAC3 CNR1 ITFG1 SLC35F3 ZRANB3 MFAP3L MACROD2 ABHD2 CA11 SPDYA PRKCZ PDZRN4 KIF16B REDIC1 TIMP2 CYRIB UNC80 ANKRD30BL SRRM3 HECTD2 TMSB4X MTCP1 AKAP6 MT-CO1 CNST ADRA1A HECW1 ZNF804A CTNND2 PDK3 GRID2IP KCNA4 ATP2B3 RAPGEF5 NAP1L3 GOLGA8B TUBA1B FBXL13 TLN2 PCSK1N NPAS3 CFAP61 DOCK9 NPTN MAK REPS2 RASGRP1 FRA10AC1 RARRES1 FRMD5 GRM4 STK39 NBEAL1 ICA1 PKN2 MAN2A2 SNAI3 GDA OSBPL1A LNX1 NRSN1 APP TMEM170B TBC1D30 RSRP1 CKMT1B ANKRD33B SDCCAG8 IQSEC2 RASGEF1B SLIT3 SLC32A1 CAMK1D KLHL28 DENND4C COP1 IFT88 APBB2 DRC11 SH3PXD2A ITGA9 ST8SIA1 CEP128 RAPGEF2 STK3 CPNE4 DNAJB2 OXR1 NCOA7 CCSER2 GRIP1 DLG1 PDCD5 MAML2 RUNX2 LRRTM3 FAR1 BZW2 LYRM4 ZEB1 NPY1R GDPD1 RBM48 STXBP5 RPL18 GOLGA6L7 PTPN5 ITPR2 RC3H1 KCNAB1 PPP1R1B LRP1B SLC35E3 ZBTB7A BCL2L14 KCNT1 NEXN STK38 ZSCAN31 HERC1 RANBP9 DDX24 JCAD ERICH1 KCNIP1 GPR180 MAPKBP1 NBEA VGLL4 DRC2 ARHGAP6 CEP290 B4GALT6 RARB GDPD5 CNTNAP1 SLF1 MYO18A CENPP LDLRAD4 DROSHA AHCTF1 AKAP19 MARK3 TECPR2 KREMEN1 ADAM12 FSTL5 RASGRP2 LEMD3 EYS TUBGCP3 MTF2 HS3ST5 ST8SIA3 SLC35D4 TBC1D12 SNTG2 FDFT1 KCNMB4 DNAH11 GABRG3 RCSD1 DPP10 FCHO1 SLC23A2 MGAT4C SPART SAMD12 VTI1A PPFIA4 CELF5 XKR6 CRB1 ZDHHC17 STPG2 PDYN UBE2E2 MGAT5 WDR70 ARHGEF12 HSP90AB1 AK5 HECTD4 PPP2R2A GFOD1 RNF145 TLE1 SLK MAN1A1 SRPK2 ERC2 PDE3B OPN4 GLIPR1L1 BTBD10 SFSWAP UBN1 THUMPD2 RAD54L2 PPARG OVCH1 CPNE8 ATG4B ARHGAP32 TRIM25 NEDD4L CNTN4 MSH3 MBNL2 NDFIP2 RYR2 HACD3 MT-ND3 CRYL1 CHRM2 ACTN4 WDR17 MKLN1 TIMP3 GNL1 FUT9 HIVEP2 PAPSS1 NCEH1 LGR4 MGAT5B RHOT1 PHF3 ADAMTS19 DDRGK1 CALB2 LRRC49 NAALAD2 GRID2 ZHX3 IFI6 SPOCK1 ADD2 GNB5 COG6 DNASE1 GPSM2 ARK2N SPIRE1 XRN1 TSHZ1 CANX CNTN6 THSD7B WDR12 USP32 STAG3 NT5DC1 GABRB2 ADSS2 PCMTD1 JPH4 CHDH KCNIP2 NFYC PTPN12 SORBS1 ROCK2 DPYSL3 SLTM ARHGDIG CDK6 ATPAF1 ITPK1 NDEL1 SORT1 IL3RA GPATCH4 HECW2 STON2 DAB2IP ZXDC LRRK1 YWHAQ UBC CACHD1 IGF1R PIK3R1 KCTD17 MTOR HELZ BBS2 CREG2 ABHD3 POLN SSR4 KLHL24 PPP2R3A ITPR1 PRLR RFTN1 SCN2A ZMAT1 PCNX2 VWA8 LPL NELL2 AKAP13 FOXO1 CADM1 KHDRBS2 ETV6 ATP6V1D ZFHX3 STRADB SLC38A11 EYA1 PHYHIP CEP126 GALNT1 CLEC16A PIK3CB BMPER ALS2 CDH6 CAMK2D LENG9 TTLL11 SH3BP5 CELF4 CSMD1 MSRA AKAP8L RNF157 EFR3B ZNF106 PANK3 CA12 ST8SIA5 ATP6V0B FAR2 PTPRN2 PCDH11Y CNTNAP5 TMOD1 KCTD16 CRTC3 NRG1 EXOC6 ZNF675 IQCB1 DTNBP1 NOS1AP ANO3 RFX4 OTUD7A ARFGEF2 AMN1 FBXL17 PBX1 TGFB1 GLMN XKR4 ITM2B KLF9 NKAIN2 KCNN2 TRPM2 ENC1 DHX32 KIAA1328 ODF2L TBC1D4 CARNMT1 PCDH11X DENND1B BICDL1 CCDC14 CHFR COL6A6 MYO1D CDK19 GRAMD1B ELOB TMEM35A BMAL1 DNAAF11 GNG7 ZDHHC20 EPB41L2 BACH2 NFATC2 WDR73 TCAF1 NR3C1 EPHA6 NCK2 UBE3D ANKRD28 GULP1 CKB CYRIA R3HDM1 GRIN2B PHF14 DDI2 GREB1L SCG2 SPDYE3 SLC22A25 KIAA0232 PPP2R2C VRK1 CDK5RAP2 ASIC2 SORCS1 PRKAG2 MAD1L1 DHCR24 PLK2 FNDC3B SLC4A4 LRP12 POLQ TMBIM6 SCARB1 RPS6KA5 AEBP2 NRP1 CLOCK AGPAT3 GPRIN3 TMEM260 PLEKHA6 NAPEPLD SPATS2 DOP1B LRFN2 KCNC2 DLST ATP2B1 HOOK1 UCHL5 USP9Y MPHOSPH6 PPP1R7 PCDH9 UNC13A UGP2 UNC79 PPP1R16B C2CD5 COL24A1 GPR12 SUSD4 GOT1 SYNDIG1L TANC2 ANGPTL1 TSPOAP1 IGSF11 SLC24A2 PPFIBP1 ATP9B CCDC171 CHGB SLC17A7 FCHSD2 ART3 SLC12A2 NPNT KIFAP3 ASPHD2 ZNF141 CCDC92 DOCK10 STRIP2 ANKRD36C ARHGAP44 PTPRM BRINP2 CELF2 MAPK9 TSPAN5 SIDT1 ADAMTSL1 KIAA1549 FIGN MAGI1 ZNF814 NSMAF CLK4 PSMD14 ZNF385D EGFR RAB3GAP1 MT-ND4L TBC1D8 MSH2 RHOBTB3 KCNK2 FAU NEBL PGAP1 SYT7 CDKL2 ARHGEF9 LRMDA ZNF546 NDST3 ANKRD42 CD63 MINDY3 TUBB2B GNAL MYH10 PRMT1 RPL13 NFIX PPIP5K1 RAB11FIP4 NEGR1 SIPA1L2 CACNA1B RNASEH2B VPS36 WDR41 ATG5 SLC3A1 PNKD TDRD3 CHN1 AVP NPHP4 SCRG1 KSR2 ERAP1 DNAJC11 XPO1 SEC16A RBBP7 GCNT1 ZNF790 FGD4 ROCK1 MAN1A2 TCF7L2 CRACD TSPAN9 PHC2 SLC39A8 PLCL2 CHST9 TENM1 EML5 FBXO33 FYRD1 PNMA3 ANO5 RBM4B GAP43 WASF1 PRDX1 SUSD1 MAGED2 SGMS1 RBFOX3 GOLPH3 IQCJ-SCHIP1 PLEKHA7 GAS2 STMN4 NAV2 SPTBN1 GALNT14 FOXG1 KIF13A ENO1 CHRM3 UNKL NCOA2 CPAP BOD1L1 RAB2A KIZ BRINP1 MOB3B CARS1 FNBP1L CELF1 EHBP1 CNTNAP2 SOX5 SYN3 NRCAM NECAB1 SRSF11 CADM2 GLI3 ZNF471 ULK1 TRAPPC9 USPL1 OPHN1 CACNA1D BABAM2 RPS6KC1 SLC6A7 NLN SSX2IP ATP8B1 XRRA1 NLGN2 PRKG1 SUMF1 MED13L PMEPA1 PNCK UPF3A CRACDL NSUN7 BEX3 GPC5 CDH20 MCTP1 ZCCHC12 CHCHD3 SIK2 SYNPO2 LPCAT4 GSTP1 SKAP2 PPP1R12B NFKB1 OSBPL6 PRDM8 BTAF1 ST3GAL1 INPP4B ATP2C1 TLK1 UGGT2 PUS7 ATP1A1 NPM1 CLEC20A PHLPP1 GNAI3 SLC4A8 ZNF81 TMTC2 MBD2 NOXA1 ZNF717 PTPRR PDE4D TAF4B ATF7IP2 PHTF2 ATP6V1F GALNTL6 GNPTAB XYLT1 ZNF565 ASB18 COCH SLC16A7 AP3S1 PINX1 SESN3 SGCD SMIM36 MEF2C ENO4 MRTFB GAPDH GRK4 SCN8A CDKL1 RGS8 PRKCB GRM8 ZNF704 COL25A1 BAZ2B TTC39B NUDT3 NDUFC2 ZCCHC7 LRTM1 VPS13B ENOSF1 MTERF4 ATP6V0E1 MRAP2 RPL21 HTT TMCO4 RNF115 NDN P4HA3 PPIB JAM3 ANKRD26 UBB EXT1 MAPKAPK5 SYCP2 CASP8 ABLIM1 MYO5A NEFM WDSUB1 PLEKHA8 WAC NUMB PURB OSBPL10 LDB2 SLC4A7 SLC4A10 AP1AR PRICKLE2 GPX4 OPTN RHBDD2 RPL9 IBTK CHST15 CGGBP1 NAA16 PRUNE2 DLGAP2 GPR158 SPHKAP MAP3K10 MYT1L PPHLN1 SUPV3L1 CX3CL1 RASGRF2 HSPA5 SH3GL2 C3orf70 CAPS2 ELAPOR2 RTTN KATNIP JARID2 NRDC PPARGC1A PNMA2 SLCO3A1 TMLHE HPCA TJP1 PRR3 ONECUT2 RASA1 SCN1B TTC3 CDK14 DIRAS3 NIPBL ASCC3 ZNF224 SNAP25 UBE4B ZNF385B PTPRB PPP3CA TESC COX6B1 KCNA2 GABRQ SRP14 MTCL1 PRKAR1B ZDHHC11B RAB26 SHANK3 IPCEF1 FMN2 MAPT NUP93 AIG1 TUNAR SNX32 STK17A FBXW8 SYNE1 OPCML CACNB4 KCNK1 ACSM6 KCNJ9 PBX3 TUT4 TIAM2 SEC61G RSRC1 THRB CACNA2D3 LYST ADAM17 FBXL16 AAK1 ARL17B CPLX1 DAPK1 PLCL1 SESTD1 USP28 ACTN1 SREBF2 UNC13C CREB5 ATXN7 ADGRB3 PASK GAS7 TAFA1 RCAN2 USP11 SAMTOR TTYH3 WDR1 JMJD1C MAPKAP1 FBXL20 RANBP2 PLEKHM2 BLCAP CAPRIN2 GLRX GOLGB1 CCDC148 RPL10 ATG7 FSD1 RPS16 AZIN1 MGST1 TPBG GLS CLMN SMAD2 PCP4 USP12 TNIK SELENOI IGSF9B SMAD3 CDS1 SPATA2 ARHGEF11 PLPPR2 DNAJC2 GPR137C STRIT1 MSMO1 KLHDC8A CDC40 BSN KDM5D L3MBTL4 MYH14 UNC13B PPP1R21 METTL8 PTK2B POLR1C NR6A1 PTPRK ELOVL4 JAK2 CALR ITGB1BP1 PHACTR2 ST6GAL2 COL26A1 BBX ACHE MAPK14 MYH9 LARGE1 MAP2K5 SLC25A37 PITRM1 PATJ VAV3 LARP1 SLC22A10 DACH2 OGT PFKFB2 METTL9 SGPP2 PTRH1 PIK3CA FBXO32 UBE2G2 ADORA1 EML1 LMTK2 DENND2A PTPRO GPC6 RAP2A TAFA2 GNAS SYNDIG1 LAMA2 ACTN2 TRPC1 GOLT1B SRSF5 ATRNL1 SLC30A4 CCDC192 CSRNP3 PRR14L WDR7 PCDH17 ARHGEF7 ATP2A2 TRAK1 SDCBP GPBP1L1 VGF LPGAT1 ANKRD34B SLC25A23 LZTS3 TTBK2 NDRG4 TIAM1 TM6SF1 FARS2 VPS35 STYK1 SUGP2 SMC5 ADCYAP1R1 RASAL2 CMIP CCDC18 OTOF ATXN10 LGALS3BP BMPR1A CEP83 CACNA1C ADCY5 ASTN2 NAP1L5 SNCA FMO5 SHPRH B4GALT5 DGKI EZH1 ADCY1 CACNG3 AHCYL2 PTGR1 IFNGR2 PRKD1 RBM26 CTDSPL SPON2 RDX CALD1 CNKSR2 CDH9 ADCY9 KMT2E MMD MAL2 NEB ABHD6 TASOR2 TACC1 ATL1 CACNG4 BCL2L13 BBS7 ETS2 CUX2 PPP2R5C RPL31 HACD2 TUBB TMC2 LRP1 PDXDC1 CNNM1 ZNF26 GAD1 DTNA CDKL5 CCDC88C YTHDC2 RAB9B CACNG7 ZNF540 SLC7A8 NXPE3 NGEF TSPYL2 PODXL2 PLEKHA1 ANGEL2 RAB40B LSS KCNIP4 CDIN1 BAIAP3 CAMKK2 CFTR PDP1 APLF GPR88 PTPN1 DENND5B CRYM GRIA3 SNAP23 MLIP ARMC8 CD226 KLHL13 TOX LRRC7 CCNI EPB41L3 PDE8A WWP1 NIPAL3 RGS4 TMEM184C KCND2 WSB1 MORF4L1 PTPRD DPP6 ALDH3A2 NETO1 ADAM9 KATNBL1 DGAT2 GPX3 ATOSA FOXO3 B3GLCT DOCK4 ACOT7 CST3 DUSP16 MERTK EEF1A1 MTMR12 ADAM19 KCNMA1 IVNS1ABP GRIK3 TNRC6A IMMP2L RYR3 MDN1 NR1D2 MEGF10 TAOK3 PDE10A USP37 DIP2B LMO4 FAM13B ACKR4 CTNNA1 MTCH1 ACTR2 PINK1 KCNN3 CHST1 TSGA10 DTWD2 OSTM1 BTBD8 KCNB1 TUBB2A ZFC3H1 CLNS1A PRKDC DST ATG2B NCKAP5 PTPRT MT-ATP8 CLVS2 RPTOR KCNT2 NKAIN3 LRRN1 BCL11B NME9 ARHGAP10 NCALD ANXA11 CEP192 DYNLL1 PAPPA STXBP6 MRE11 NTM SESN1 DNER PELI1 NCDN NDUFS1 INTS7 SLC22A23 OSBP2 TPCN2 HS3ST2 BEX4 CTNNBL1 FARP2 MARCKS AGBL4 PTPN4 GAB1 PRSS51 RAB11A PGP SLC22A8 PURG CIRBP PARG CNKSR3 RTKN2 CACNA1E SLC66A2 BICD1 ERO1B TFDP2 FAM171A1 CREM ADCY8 GABRG1 SLC6A6 HS6ST2 KIAA0930 PKP4 CCSAP RAP1GAP NRG3 EPS15 HNRNPK SLIT2 HMGN1 SLC20A2 MT-CO3 RGS22 PKD1 KCTD1 EBPL TRAPPC12 NPLOC4 CCDC138 PURA GUCY1A2 MTURN MLLT3 WDPCP ZNF138 MT-ND1 BCL11A PPP4R4 JPH1 DMD GSDME EHD3 TMEM65 HOPX SHOC1 NINL NETO2 RAD18 NRGN DENND4A MAX GNAO1 DGKB ANKS1B WRN S100A6 LINGO1 PTPDC1 TAB2 GML YLPM1 PRAG1 PLA2R1 CDH18 LCA5 GTF3C3 RIC8B TOM1L1 PCDH7 FLACC1 DACH1 SV2B RABAC1 KCNH1 SOCS7 EPHA7 ACTG1 ADGRL3 ZBTB38 PRKCH ZSWIM6 KIAA1549L RORA TATDN3 TUBA1A WDR6 CWC27 SCLT1 FLRT2 SLC38A2 GUCY1A1 SARAF GPR22 PEG10 CLSTN3 EPB41 ZNF511-PRAP1 PRKAR2B SLC9A7 OSBPL8 ZFYVE28 ANKRD50 ATP6V1H PRCP ATP2A3 ITSN2 CABP1 FAT3 ANGPT2 SNRPN DGKZ NGLY1 DOK6 CD55 IL1RAPL1 FMNL2 RNF169 CNTN3 EPHA3 VPS13D COL19A1 SUDS3 ARAP2 NAGPA FGF14 SNED1 LAMA3 SCG5 RPL15 SLC25A27 TMOD2 NCAM1 JAKMIP2 OBSCN LGI1 RNPC3 ARPP19 GPR135 TUT7 ADAMTS3 DFFB GALNT17 SACS AMD1 NRN1 MEIS1 TMEM130 HACE1 CRLF3 RELCH ZNF883 DPY19L1 ATP1B3 PEX5L CHSY3 PEAK1 TRAK2 LINGO2 HSD11B2 RAP1GDS1 MAGI2 PRMT8 SIPA1L1 SLITRK5 SPEF1 GRIN2A MTA3 SLC9A1 MEIS2 ZNF862 HSPA12A ASTN1 GABRA1 DRD2 OPRD1 SHISA9 MGAT4A ATP11A CPEB4 SORBS2 HERC3 ZFPM2 PHC3 THOC2 COG5 ZC3H12C RPL37A RCN2 SCN4B RPAP2 LRRFIP2 TOGARAM1 ARGLU1 ANKUB1 SEC14L5 PRKAA2 ITGAV NEDD9 ARHGAP22 TRAPPC6B ZNF749 RIMS3 HMGCR CTNNA3 YARS1 PCBP3 MAP3K4 TCAIM

Column: elife-98348-supp7.xlsx-Summary-overlap; elife-98348-supp7.xlsx-Overlap_Human_Fly_DEG_annotated-Unnamed_1
Genes (323): NDST3 ADAM19 WWP1 HOOK2 ADAM10 GNAI2 TUBB4B ARHGAP10 DGKB MAP1A GRIA4 PBX3 PTPRD STAG3 PTPN3 EPHA5 FMN2 ROBO2 SYT7 RAP1GAP H3-3B ACTG1 EPHA7 MINDY3 SASH1 HPCA ATL1 NCOA7 KCNIP4 PTPN4 TLE1 NLGN2 PCSK6 PANK3 ARHGEF9 NDRG4 CHRM3 PRKAR1B PURG ANKRD50 DNAJC2 PURA DYNLL1 TOMM70 SYNE1 TUBA1B SCN2A STXBP5L ADGRL2 TBL1Y ETV6 HMGB1 ADAM9 TENM1 PHACTR2 ADCY1 PHACTR3 ADAM22 ERAP1 ATP6V1H NRXN3 GLS TBC1D30 MMP16 GNAO1 CCNY DHX32 OXR1 GRIK2 RBFOX3 NEDD4L EPHA6 MYO18A STK38 TUBB2B GNB5 TNIK ARL17B ACAP2 AUTS2 ELL2 ATOSA BMAL1 GRM8 PPP1R12B GRIA3 ERC2 PRKCB RAB11A UBC PPP3CA SLC24A2 SYT2 SLC20A2 FMN1 KCNN2 EPHA4 GSR SLK KCNIP2 GALNT14 CACNA1A SH3GL2 NFYC ADAM17 ADAM23 RAB26 RHOT1 HECTD2 NDUFS1 ITM2B WLS GNAL RHOBTB2 KIF13A PATJ SHANK3 PAK5 NFIB GRM1 DMD LARP1 JARID2 SH3BP5 PDXDC1 CACNA1C RAPGEF4 UBB SCN8A GRM5 ATP6V0B GUCY1A2 TBL1XR1 SYT4 PURB RPS18 RPL9 ANKRD17 ROCK2 SOCS7 EPHA3 GRM3 EEF1A2 RNF111 TRPM3 CACNA1D PRKCH HS3ST5 FBXO32 IQSEC3 DIP2B LRP1 CREM PHACTR1 MAN1A1 CUX2 KCNH1 GNG2 ZNF704 LCORL PTPRK STT3B NCK2 ROCK1 TJP1 GRID1 KIAA0930 CYB561 SMAD1 ARHGAP26 NUMB PRKAR2A HOOK1 DSCAM MAPKBP1 GUCY1A1 NEDD9 SLC16A7 CPLX1 RASA1 STXBP5 ARPP21 UGP2 ABI2 GRK4 ARNT2 MYO5A AP1G2 OPHN1 SELENOI FMNL2 ERC1 PARG EEF1A1 TTBK2 CERS6 ADAMTSL1 MEF2C IQSEC1 STK39 BZW2 LRP1B OSBP2 RASGEF1B RB1CC1 ROBO1 EYS TIAM2 TBC1D1 CRTC3 CADPS SYT1 WDR1 EXT1 SNAP23 TBC1D4 RAPGEF5 EHMT1 ATP1A1 SLTM MAD1L1 HSP90AB1 TUBB RPL29 RAPGEF1 RPS16 DPP6 KCNIP1 UBR3 HSPA5 MAPT RIMS3 NDFIP2 ARHGEF4 DGKH TENM2 OSBPL1A SAMD5 FOXP1 CDS1 SLC9A7 CAMK2D SHOC2 EPHB6 XPO1 MAN1A2 BAZ2B RCAN2 SNAP25 PHC2 PPP2R5C PRKACB ADAM12 KCNB1 WSCD2 TTYH3 SFSWAP PTPRB FBXL20 TUBB2A CACNA1E HNRNPK DPY19L1 DLG1 TUBA1A GNPTAB GNG7 PKN2 SCN1A ACHE TIAM1 GNAS KHDRBS3 EFR3B ATL2 HERC3 UNKL CCNI PHC3 CHST1 NFIX IQSEC2 USP9Y PTPRO KCNN3 SLC25A37 ADGRL3 LPCAT4 SLC38A11 ITFG1 NLGN4Y TSPOAP1 PCBP3 LRRN1 GRIK3 CHRM2 KCNC2 ADSS2 MFSD11 LEMD3 R3HDM1 ME3 RCAN1 KMT2E MAN2A2 PLCB1 EIF4A2 PTPRG PBX1 CDK14 KHDRBS2 PDE5A CLIP1 DPP10 ITM2C CACNA2D3 NCALD NFATC2 UNC79 SPOCK1 CACNA1B PRKAR2B YWHAQ
